Gene lists read by software from the paper's tables and supplementary files (Rummagene). Names were converted to human gene symbols, whatever the organism studied; row order is not kept.

Genes (5): GAPDH, GUSB, RPL32, RPL5, MRPS30
Column: 12917_2017_1253_MOESM1_ESM.docx-0-Gene
Caption: alpha-tubulin mRNA (TUBAT) [28], Mitochondrial ribosomal protein S30 (MRPS30) [29], Eukaryotic translation elongation factor **1**  Supplementary information, selection of appropriate reference genes. (DOCX 36 kb)

Paper: PMC5683607
